Source: Rummagene, which extracts columns of genes from supplementary tables. Genes are given as human symbols even where the study used another organism, and not in the table's order.

Genes (39): AARS1 ABHD5 ACTA1 ACVR1 AGRN ALDOA ANO5 ATP2A1 ATXN2 CAV3 CAVIN1 CHRND COL6A2 DLD DNAJB2 DNAJB6 DNM2 FIG4 FKTN GAA GFPT1 HACD1 HSPB1 KCNA1 KCNJ11 KLHL9 LDHA LMNA MTM1 MYH7 PGAM2 PNPLA2 PREPL RXYLT1 RYR1 SLC22A5 SYNE2 TRIM54 TTN
Column: 13023_2020_1445_MOESM1_ESM.docx-0-Genes
Caption: The capture probe library contains 247 genes related to a broad spectrum of NMDs [**1**]  Additional file 1

Genes (43): ACAD9 AK9 ALG13 ALS2 BICD2 BIN1 BTD CACNA1A CHRNE CLN3 COL6A3 COQ8A DPM3 DYNC1H1 DYSF ENO3 FUS GAA GBE1 GMPPB HNRNPA1 ISCU KCNE1 KCNJ18 LPIN1 MTMR14 MYOT NEB PGK1 PNPLA8 POMK POPDC1 RAPSN RYR2 SCN4A SGCA SLC25A20 SMN1 TCAP TPM3 TRAPPC11 TRIM63 VCP
Column: 13023_2020_1445_MOESM1_ESM.docx-0-Genes_1
Caption: The capture probe library contains 247 genes related to a broad spectrum of NMDs [**1**]  Additional file 1

Genes (37): ACADM ADSS1 ALG14 ANG B3GALNT2 BSCL2 CACNA1S CAPN3 CHRNG COQ2 DNM2 DUX4 ELP3 ETFA FHL1 GMPPB GYG1 KBTBD13 KCNE2 KCNQ1 KY LAMB2 MYBPC3 MYOT PABPN1 PDHA1 PGM1 PLEC POMGNT2 POMT1 PRKAG2 SCN4A SELENON SGCB SLC25A32 TMEM43 TRIP4
Column: 13023_2020_1445_MOESM1_ESM.docx-0-Genes_2
Caption: The capture probe library contains 247 genes related to a broad spectrum of NMDs [**1**]  Additional file 1

Genes (37): ACADS ALG2 AMPD1 AR CAV1 CAV3 CAVIN1 CCDC78 COL13A1 COQ6 CRPPA DPM1 DYSF ERBB3 ETFB FLNC GLE1 GYS1 HNRNPDL KCNE3 KLHL40 LAMP2 LIFR LRP4 MYF6 PDHB PDSS1 PHKA1 POGLUT1 POMT2 SGCD SGCE SLC37A4 SLC5A7 SPEG TNPO3 TTN
Column: 13023_2020_1445_MOESM1_ESM.docx-0-Genes_3
Caption: The capture probe library contains 247 genes related to a broad spectrum of NMDs [**1**]  Additional file 1

Genes (38): ACADVL AMPD3 ASAH1 CACNA1S CFL2 CHAT CHCHD10 CLCN1 COLQ COQ9 CPT1A CRPPA DAG1 DPM2 EMD ETFDH EXOSC3 GATM HADH HEXB ITGA7 KCNH2 KLHL41 LDB3 MUSK MYH2 PDHX PDSS2 PHKA2 POMGNT1 PYGM SCN4A SGCG SLC18A3 STAC3 TNNT1 TOR1AIP1 VCP
Column: 13023_2020_1445_MOESM1_ESM.docx-0-Genes_4
Caption: The capture probe library contains 247 genes related to a broad spectrum of NMDs [**1**]  Additional file 1

Genes (39): AGL ANO5 ASCC1 CHKB CHMP2B CHRNA1 CNTN1 CPT1B CRYAB DES DMPK DOK7 EXOSC8 FHL1 FLAD1 HADHA HNRNPA1 KCNJ2 LAMA2 LIMS2 LMOD3 MATR3 MSTN MYH7 MYO9A PDP1 PHKB PLEC POMT1 PYGL SCN4B SELENON SMCHD1 SNAP25 STIM1 TPM2 TRAPPC11 TYMP VMA21
Column: 13023_2020_1445_MOESM1_ESM.docx-0-Genes_5
Caption: The capture probe library contains 247 genes related to a broad spectrum of NMDs [**1**]  Additional file 1

Genes (35): AGPAT2 ATP7A BAG3 CHRNB1 COL6A1 CPT2 DCTN1 DES DMD DNM2 DPAGT1 FBXO38 FKRP G6PC1 GNE HADHB HNRNPA2B1 HSPG2 KCNJ5 LARGE1 LMNA MEGF10 NEB PFKM PHKG2 PLEC POMT2 PYROXD1 RBCK1 SCN5A SYNE1 SYT2 TCAP TIA1 TRIM32
Column: 13023_2020_1445_MOESM1_ESM.docx-0-Genes_6
Caption: The capture probe library contains 247 genes related to a broad spectrum of NMDs [**1**]  Additional file 1

Genes (5): CAPN3 DYSF FKRP SGCA TCAP
Column: 13023_2020_Article_1445.nxml--Unnamed_0
Caption: The muscle involvement in LGMD1E (Fig. **2**)  Muscle imaging findings: muscle involvement in lower extremitiesLGMD1ELGMD2ALGMD2BLGMD2DLGMD2GLGMD2I

Paper: PMC7310488
